Paper: PMC8615209
Gene lists read by software from the paper's tables and supplementary files (Rummagene). Names were converted to human gene symbols, whatever the organism studied; row order is not kept.

Column: biology-10-01143.nxml--Gene_Marker
Caption: and TAM sets marking were greatly connected with the expression of CPA4 in BLCA (**Table 2**)  Correlation analysis between CPA4 and markers of immune cells in BLCA patients found in the TIMER2 and GEPIA2CD19CD20(KRT20)CD38CD8ACD8BBCL6ICOSCXCR5T-bet(TBX21)STAT4IL12RB2WSX1(IL27RA)STAT1IFN-γ(IFNG)TNF-α(TNF)GATA3CCR3STAT6STAT5ATGFBR2IRF4PU.1(SPI1)STAT3IL-21RIL-23RIL-17ACCR10AHRFOXP3CD25(IL2RA)CCR8PD-1(PDCD1)CTLA4LAG3TIM-3(HAVCR2)CD68CD11b(ITGAM)INOS(NOS2)IRF5COX2(PTGS2)CD16ARG1MRC1MS4A4ACCL2CD80CD86CCR5CD14CD16(FCGR3B)CD115(CSF1R)CD66b(CEACAM8)CD15(FUT4)XCL1CD7KIR3DL1CD1C(BDCA-1)CD141(THBD)CD11c(ITGAX)
Genes (37): CCR10, ICOS, FOXP3, CCR8, CD7, AHR, CD38, MRC1, CD8A, CD86, CCR3, GATA3, CD80, CCR5, CD14, CCL2, LAG3, TGFBR2, XCL1, ARG1, STAT4, STAT5A, STAT3, IL17A, CTLA4, CD68, BCL6, CD19, STAT6, IRF5, KIR3DL1, MS4A4A, IL12RB2, STAT1, CD8B, IRF4, CXCR5
